Paper: PMC5802563
Gene lists read by software from the paper's tables and supplementary files (Rummagene). Names were converted to human gene symbols, whatever the organism studied; row order is not kept.

Column: 41408_2017_Article_22.nxml--Unnamed_4
Genes (5): SMC1A, STAG1, RAD21, STAG2, SMC3

Column: 41408_2017_22_MOESM1_ESM.docx-1-Variables
Caption: as complex chromosomal changes (P = 0.003 and P = 0.023, respectively, Supplementary Table **S1**)  Supplemental Material
Genes (13): NRAS, ASXL1, TET2, JAK2, IDH2, PTPN11, CEBPA, TP53, NPM1, IDH1, RUNX1, KRAS, KIT

Column: 41408_2017_22_MOESM1_ESM.docx-4-Gene_Name
Caption: as complex chromosomal changes (P = 0.003 and P = 0.023, respectively, Supplementary Table **S1**)  Supplemental Material
Genes (20): HOMER3, DACH1, LGALS3BP, EMP1, SGK1, HBEGF, ACSF3, BIK, KLF11, LDLR, H2BC21, ZNF385C, TPSAB1, TUBB6, UGT3A2, TPSB2, TNFAIP3, KLHDC8B, F13A1, PALM

Column: 41408_2017_22_MOESM1_ESM.docx-4-Gene_Name_1
Caption: as complex chromosomal changes (P = 0.003 and P = 0.023, respectively, Supplementary Table **S1**)  Supplemental Material
Genes (22): FNBP1L, SQLE, PALM, LGALS3, MCL1, TGFBI, AEBP1, DSE, ERAP2, ZNF185, RASD1, CHST13, SULF2, MCUB, RHOC, PRDM8, HELZ2, PIM3, FLNB, CD9, NECTIN2, IFI27L2

Column: 41408_2017_22_MOESM1_ESM.docx-4-Gene_Name_2
Caption: as complex chromosomal changes (P = 0.003 and P = 0.023, respectively, Supplementary Table **S1**)  Supplemental Material
Genes (20): SV2B, FTH1, IFI27L2, KLF11, S100Z, ZNF521, LAT2, ALDH4A1, CPD, EGR2, MCL1, BAIAP2, ERN1, H3-3B, ATN1, PADI4, SMAGP, SPRY2, GNA12, ITGB5

Column: 41408_2017_22_MOESM1_ESM.docx-4-Gene_Name_3
Caption: as complex chromosomal changes (P = 0.003 and P = 0.023, respectively, Supplementary Table **S1**)  Supplemental Material
Genes (15): SULF2, GHRL, ACVR1, EPHB4, NCALD, ZFHX3, SH2B3, MTSS1, CYP27A1, NINJ2, ITGB5, COL23A1, RHBDF1, RFLNB, ALDH4A1

Column: 41408_2017_22_MOESM1_ESM.docx-4-Gene_Name_4
Caption: as complex chromosomal changes (P = 0.003 and P = 0.023, respectively, Supplementary Table **S1**)  Supplemental Material
Genes (20): BTG1, TCEA3, BRI3BP, FUT7, MTHFD2, NECTIN2, ETS1, RELL1, MTHFS, SRC, ANGPTL6, NUDT1, METRNL, GRAP, HERPUD1, ATP2A2, IRAK2, ZFP90, TSPAN32, FYN

Column: 41408_2017_22_MOESM1_ESM.docx-4-Gene_Name_5
Caption: as complex chromosomal changes (P = 0.003 and P = 0.023, respectively, Supplementary Table **S1**)  Supplemental Material
Genes (18): SLC24A3, CDK20, GNA12, DDAH2, HTATIP2, SRPK2, RHOU, NAA38, SLC35F2, GAB2, CKS2, ASAP2, CCDC125, P2RY2, ESAM, TAMALIN, DENND10, FRMD3

Column: 41408_2017_22_MOESM1_ESM.docx-4-Gene_Name_6
Caption: as complex chromosomal changes (P = 0.003 and P = 0.023, respectively, Supplementary Table **S1**)  Supplemental Material
Genes (10): DAB2, TNFRSF21, ALDH4A1, DNAJB9, LY6E, CA5B, AIG1, RASL10A, HEYL, LNPK
